Source: Rummagene, which extracts columns of genes from supplementary tables. Genes are given as human symbols even where the study used another organism, and not in the table's order.

Genes (5): AKT1, DUSP1, DUSP6, ERBB2, ERBB3
Column: 44321_2024_88_MOESM1_ESM.docx-0-Target_Gene

Genes (26): AURKA, AURKB, B2M, BIRC5, CCNB1, CCNE2, CDC25A, CDC25C, CDC6, CDK1, CENPF, DUSP1, DUSP6, E2F1, ERBB2, ERBB3, ESCO2, FOXM1, NCAPG, PCNA, PLK1, RAD51, RFC3, RRM1, SYNJ1, TYMS
Column: 44321_2024_88_MOESM3_ESM.docx-0-Gene

Genes (125): ABCA4, ABTB1, ACKR3, ACRBP, ADRA2C, AFAP1L2, ALPP, ALS2CL, AMT, AMY2B, ATOH8, B3GNT7, B4GALNT3, BDKRB1, BFSP1, BMF, BTG1, CACNG1, CALCOCO1, CAV1, CBLN2, CCDC85A, CD55, CDH11, CDKN1C, CEACAM19, CELF6, CHRD, CHRNE, CITED2, CITED4, CLIP3, COL5A1, CTSF, CXCL14, CYP1A1, CYP1A2, DBP, DDIT3, DEPP1, DHRS3, DSCAM, DYNLRB2, EFNA1, ELAC1, ENTPD1, EPHA4, EPOR, FAT3, FCGBP, FGD3, FOXO4, GABARAPL1, GGTA1, GLIS1, GRIK5, GSTM2, GUCA1B, HDAC5, HMOX1, HSD17B3, HSPB8, ID3, IFITM10, IGFBP3, IL18, IL2RB, ING4, IRS2, ITGB7, KCNC3, KCNJ13, KCNK15, KLHL35, KLK10, KRTAP5-10, LOXL4, LRRC32, LY6G6C, LYN, MAPK15, MERTK, METRNL, MST1, NATD1, NEDD9, NKPD1, NRP2, NUDT10, PAPSS2, PCED1B, PCP4, PGM5, PIK3IP1, PILRA, PKD1L2, PLXNA4, PSG4, PXDC1, RAI2, SCIN, SCNN1G, SEMA3B, SEMA6C, SLC25A27, SLC25A48, SOCS3, STOM, STRC, SYNPO, TACSTD2, TCEA2, TGFB2, TGM1, TIMP3, TMC4, TMEM139, TNFSF10, TNFSF15, TNNT2, TUBA1A, TWIST1, VGLL1, WHRN, YPEL3
Column: 44321_2024_88_MOESM6_ESM.xlsx-Sheet1-Unnamed_0

Genes (1114): ABCA12, ABCA2, ABCA3, ABCB10, ABCB9, ABCC11, ABCC6, ABCD1, ABCG1, ABLIM1, ACAP2, ACBD7, ACE, ACOT7, ACOX2, ACTN2, ADAM10, ADAMTS4, ADCY2, ADCY3, ADGRB2, ADM2, ADORA1, AFG2A, AGAP2, AGMAT, AGO2, AGPAT5, AHCY, AKAP11, AKR7A3, AKR7L, ALDH6A1, ALKBH3, ALOX15, AMBP, AMH, AMIGO2, AMMECR1, AMPD2, ANKRD18A, ANKRD30A, ANKRD34A, ANKRD44, ANKS1B, ANLN, ANP32E, AP3S1, APC, APC2, APLP1, APOBEC3B, AQP3, ARFGAP3, ARFGEF3, ARG2, ARHGAP11A, ARHGAP11B, ARHGAP19, ARHGAP33, ARHGEF19, ARHGEF2, ARHGEF38, ARHGEF39, ARID3A, ARID5A, ARMC1, ARMC7, ARMCX2, ARMCX3, ARSG, ASF1B, ASPH, ASPM, ASRGL1, ASS1, ATAD2, ATAD2B, ATAD5, ATE1, ATF7IP2, ATP2A1, ATP5PD, ATP6AP1, ATP6V0B, AURKB, AZGP1, B4GALNT2, BARD1, BBIP1, BDP1, BGN, BHLHE40, BIRC5, BLM, BLTP3B, BNIP3, BPIFB2, BRCA1, BRCA2, BRCC3, BRD10, BRI3BP, BRINP3, BRIP1, BRME1, BROX, BRSK1, BRWD3, BST2, BTNL9, BUB1, BUB1B, BUB3, C17orf58, C18orf54, C1orf115, C21orf91, C2orf69, C4orf33, CA11, CA8, CAAP1, CACNA1D, CACUL1, CALML5, CAMK2N2, CAMSAP2, CAPG, CAPN13, CASD1, CASP14, CBLC, CBS, CCDC106, CCDC134, CCDC138, CCDC15, CCDC150, CCDC160, CCDC163, CCDC18, CCDC183, CCDC186, CCDC28B, CCDC47, CCL28, CCNA2, CCNB1, CCNB2, CCND3, CCNE2, CCNF, CCNG1, CCNO, CCNYL1, CCP110, CCSAP, CD2AP, CDC20, CDC25A, CDC25C, CDC27, CDC42SE1, CDC45, CDC6, CDC7, CDC73, CDCA2, CDCA3, CDCA5, CDCA7, CDCA8, CDIP1, CDK1, CDK17, CDK18, CDKN2C, CDKN3, CDR2L, CDSN, CDT1, CDYL2, CENPA, CENPE, CENPF, CENPI, CENPK, CENPM, CENPN, CENPO, CENPU, CENPW, CEP128, CEP152, CEP295, CEP55, CEP57, CEP97, CERS6, CFAP92, CGAS, CHAF1B, CHD9, CHEK1, CHEK2, CHIC1, CHML, CHST1, CHST11, CIMAP1B, CIP2A, CIT, CKAP2L, CKB, CKMT1A, CKMT1B, CKS1B, CLCA2, CLGN, CLIC3, CLOCK, CLSPN, CLSTN2, CMC4, CMYA5, CNIH1, CNKSR1, CNN2, CNN3, CNOT10, CNTD1, CNTLN, CNTNAP3, COBLL1, COG6, COL4A5, COL4A6, COTL1, CPEB2, CPEB4, CPNE7, CPS1, CRABP2, CRAT, CRYBG2, CSF3R, CSPG5, CXADR, CXCR4, CYBRD1, CYP1B1, CYP27B1, CYP39A1, DACH1, DALRD3, DCAF10, DCK, DCLRE1A, DCP2, DDAH1, DDIAS, DENND4A, DENND4C, DEPDC1, DEPDC1B, DERL3, DGAT2, DGKE, DGKH, DHFR, DHTKD1, DIAPH3, DISP1, DISP2, DLG4, DLGAP5, DMBT1, DMXL1, DMXL2, DNAAF3, DNAJC10, DNAJC22, DNASE1L1, DOC2A, DOCK2, DOCK4, DPF1, DPF3, DPP8, DSCC1, DTL, DUSP23, DUSP4, DUSP5, DUSP6, DUT, DYNC1LI1, DYNC2H1, DYNLL1, DZANK1, E2F1, E2F2, E2F7, E2F8, ECHDC1, ECT2, EDEM3, EEA1, EFHC1, EFS, EGFLAM, EGLN1, EGLN3, EHBP1L1, EHD3, EHF, EIF2AK2, EIF2D, EIF4E3, ELAVL2, ELK4, ELL2, ELOVL6, EMB, EMD, EML6, ENHO, ENO2, ENTPD2, ENTPD7, EOGT, EP300, EPB41L4A, EPHX2, EPS8, ERBB4, ERCC6L, ERMP1, ERN1, ERN2, ERRFI1, ERVMER34-1, ESCO2, ESD, ESPL1, ETAA1, EXO1, F12, FAH, FAM111B, FAM221A, FAM222A, FAM241A, FAM3C, FAM76B, FANCD2, FANCI, FANCM, FASN, FBLN1, FBN1, FBXL16, FBXL17, FBXO28, FBXO30, FBXO38, FBXO5, FBXW7, FCHO2, FDXR, FEM1C, FGFR4, FHIP2A, FHOD1, FJX1, FKBP10, FKBP5, FLT4, FMNL3, FMR1, FNDC3A, FNIP2, FOXM1, FOXN2, FOXRED2, FRMD6, FUNDC2, FUOM, FXYD5, FZD6, G6PD, GAB1, GALNT14, GALNT6, GALNT7, GAS2L3, GATM, GBE1, GCH1, GCHFR, GDF11, GEN1, GFPT1, GGH, GGT6, GHR, GINS2, GINS4, GJC3, GLRX2, GLS2, GMCL1, GMPPB, GNAO1, GNB3, GNE, GNG12, GNPNAT1, GOLM2, GPD2, GPR137C, GPR160, GPR180, GPSM2, GRB2, GRHL3, GRM4, GSDMD, GSTCD, GSTO2, GTSE1, GUCY1A1, GUCY1A2, GUCY1B1, H1-0, H1-2, H2AZ1, HABP2, HACD2, HAGHL, HASPIN, HELLS, HELZ, HFE, HID1, HIPK3, HJURP, HK2, HLA-A, HLA-DMA, HLTF, HLX, HMGB2, HMGN5, HMMR, HOMER1, HOXB2, HOXB3, HR, HRAS, HS6ST2, HS6ST3, HSD17B12, HSD17B2, HSPA13, HSPA4L, HYCC2, HYI, ICAM1, IFI27L2, IFITM2, IFT52, IKBKE, IL1R1, IL27RA, IL36R, INCENP, INPP1, INSIG2, INTS6, INTS6L, INTS7, IPMK, IPO11, IPO9, IQGAP2, IQGAP3, IRF7, IRS4, ISYNA1, ITGA2, ITGA6, ITGAV, ITPR1, JAKMIP3, JPT1, KASH5, KAT2B, KBTBD8, KCNC4, KCNK2, KCNMA1, KCNS3, KCTD2, KCTD6, KHDC1, KIAA0586, KIAA0825, KIF11, KIF14, KIF15, KIF18A, KIF18B, KIF20A, KIF20B, KIF23, KIF24, KIF26A, KIF2A, KIF2C, KIF4A, KIF5C, KIFC1, KLF17, KLF2, KMO, KNL1, KNSTRN, KPNA2, KREMEN2, KRT23, KRTCAP3, L3MBTL1, LACC1, LAGE3, LBR, LCOR, LDHA, LEO1, LGALS1, LHX1, LIG1, LIN54, LIN9, LIPE, LMBRD2, LMNB1, LMTK3, LNPEP, LONP2, LRATD2, LRP1, LRP1B, LRP8, LRRC31, LRRCC1, LYNX1, LYSMD2, LYSMD3, LYST, MAB21L4, MACC1, MAD2L1, MAMDC4, MAN2A1, MANSC1, MAP3K20, MAP9, MARVELD1, MAST1, MAST3, MAST4, MBNL3, MBOAT2, MCC, MCIDAS, MCM10, MCM2, MCM4, MCM5, MCM6, MCM8, MCMBP, ME3, MEIS1, MEIS2, MELK, METTL27, MFAP2, MFSD2A, MIA3, MICA, MIER1, MIER3, MIF, MINDY2, MKI67, MKRN3, MLKL, MLLT11, MMGT1, MN1, MND1, MNS1, MPHOSPH9, MPP2, MPV17L, MRE11, MRPL58, MSRA, MST1R, MT2A, MTCL2, MTFR2, MTG1, MTM1, MYBL2, MYEF2, MYT1, MZB1, MZT1, N4BP2, NAGA, NALF2, NANOS1, NAV1, NBEAL1, NCAPD3, NCAPG, NCAPG2, NCAPH, NCAPH2, NCOA2, NDC80, NDE1, NDUFB6, NDUFS1, NEDD4, NEIL3, NEK2, NEK4, NEMP2, NES, NETO2, NEURL1B, NEXMIF, NFIB, NFIX, NHERF2, NHLRC2, NIPAL2, NKAIN2, NKD1, NMU, NPNT, NPR2, NR2F1, NR3C1, NREP, NRG3, NRIP1, NRK, NRM, NT5DC2, NTN4, NTPCR, NUCB1, NUCKS1, NUDT12, NUF2, NUP50, NUP58, NUP85, NUPR2, NUSAP1, NXPE3, OAF, OAS3, OAT, OAZ3, OBSCN, ODF2L, OIP5, OPLAH, ORC1, ORC6, OSBPL3, OSBPL5, OSBPL6, OSGIN2, OXR1, P2RY6, P3H3, P4HA1, PABIR2, PABPC1L, PAFAH1B3, PAG1, PALMD, PARM1, PARP10, PARP3, PARPBP, PBK, PC, PCDH20, PCDHGA10, PCLAF, PCP2, PCYT1A, PDE4B, PDK1, PDZD8, PECR, PEG10, PELI2, PER3, PFKFB1, PGM1, PGPEP1, PHETA2, PHF19, PHF6, PHLDA2, PHLDB1, PHLDB2, PIF1, PIKFYVE, PIMREG, PJA2, PKMYT1, PKNOX2, PLAA, PLAAT1, PLAC1, PLCB4, PLCD4, PLCH1, PLEKHA1, PLEKHG4, PLK1, PLK2, PLK3, PLK4, PLOD2, PLPP4, PLS1, PLXNA3, PLXNB3, PLXND1, PNP, PNPLA3, POC1A, POFUT4, POLE2, POLQ, POMK, POP1, PPARA, PPARD, PPFIA3, PPIP5K1, PPP1R12B, PPP1R3B, PPP1R3D, PPP2R5A, PPP4R2, PRADC1, PRC1, PRDM5, PRICKLE1, PRIM1, PRIMA1, PRKAA2, PRKAR1A, PRKAR2A, PRODH, PRR11, PRRG4, PRRT2, PRSS16, PSD, PSRC1, PTTG1, PXMP4, PYCARD, QSER1, RAB11FIP2, RAB23, RAB26, RAB27A, RAB36, RAB3GAP2, RAB4A, RAB8B, RACGAP1, RAD51, RAD51AP1, RAD54B, RAD54L, RALGAPB, RALGPS2, RAP2C, RAPGEF3, RAPGEF5, RAPGEF6, RASAL1, RASAL2, RB1, RBL1, RDM1, RDX, RECQL4, REEP6, RET, RFC3, RFFL, RFX2, RFX7, RGP1, RGS16, RGS3, RIBC2, RIC1, RIPOR3, RMI2, RND1, RNF128, RNF152, RNF168, RNLS, RO60, ROBO1, ROBO2, ROR2, RORA, RPL10, RPS28, RRM1, RRM2, RSF1, RTBDN, RTKN, RTKN2, RTN1, RTN2, RTN4RL2, RUMY1, RYBP, S100A14, SACK1D, SACK1F, SACK1G, SAMHD1, SAPCD2, SASH1, SASS6, SCAND3, SCD, SCLT1, SCUBE3, SDF2L1, SDHAF3, SDR42E1, SEC14L5, SEC23IP, SEC24A, SEC24D, SEMA4A, SEMA6B, SERTAD4, SETBP1, SEZ6L2, SFMBT1, SFMBT2, SFN, SGCE, SGO1, SGO2, SH3BP1, SHCBP1, SHROOM1, SIGMAR1, SIPA1, SIPA1L2, SIRPA, SIX2, SKA1, SKA3, SLC10A3, SLC10A7, SLC12A2, SLC16A1, SLC16A6, SLC18B1, SLC1A5, SLC1A7, SLC22A17, SLC25A19, SLC25A43, SLC27A5, SLC30A1, SLC30A4, SLC35D1, SLC39A4, SLC39A8, SLC43A3, SLC44A4, SLC45A3, SLC46A3, SLC4A8, SLC5A3, SLC7A11, SLC9A5, SLC9A6, SLCO2A1, SLF1, SLFN12, SLFN13, SLIT3, SLITRK4, SMARCA2, SMARCD2, SMARCD3, SMC1B, SMC2, SMC3, SMC4, SMIM20, SMTN, SNPH, SORD, SP6, SPAG5, SPC24, SPC25, SPG11, SPHK1, SPOCD1, SPOPL, SPPL2A, SPRED1, SPRED2, SPRY1, SPRY4, SQLE, SQOR, SREBF1, SRGAP2, STAMBPL1, STAT6, STC1, STIL, STK26, STK32B, STT3B, STXBP2, STXBP5, SUMO2, SUSD2, SUSD4, SUZ12, SYCP2, SYNJ1, SYT12, TACC3, TACR2, TAF1A, TANC1, TASOR, TC2N, TCEA3, TCF19, TCN2, TDO2, TEDC1, TENM1, TET2, TEX9, TFAP2B, TFR2, TGFB3, THBD, THRB, TIAM1, TICRR, TIMELESS, TIMM17A, TIPE1, TK1, TLCD4, TLE6, TLN2, TM4SF1, TMC4, TMCO1, TMED5, TMED7, TMEM106A, TMEM125, TMEM135, TMEM154, TMEM170B, TMEM63C, TMEM65, TMEM9, TMEM92, TMF1, TMLHE, TMOD3, TMPO, TMSB15A, TMTC1, TMTC2, TMTC3, TMX1, TMX4, TNC, TNFRSF10A, TNK2, TNNT1, TNRC6B, TOMM40L, TONSL, TOP1, TOP2A, TOPORS, TP53BP1, TP63, TP73, TPRG1, TPST2, TPX2, TRIB2, TRIM4, TROAP, TRPS1, TRPV6, TRUB1, TTBK2, TTC14, TTC36, TTC39B, TTC6, TTC9, TTK, TTLL7, TUBA4A, TUSC1, TUSC3, TYMP, TYMS, UBE2C, UBE2L6, UBE2T, UBL4A, UBR1, UBXN7, UHMK1, UHRF1, UNC5B, USP37, USP53, UTRN, VBP1, VILL, VLDLR, VPS13B, VPS35L, VWA8, WDHD1, WDR41, WDR62, WDR76, XBP1, XDH, XRCC2, XYLB, YBX2, YOD1, ZDHHC20, ZFP37, ZFPM2, ZGRF1, ZHX1, ZHX3, ZMAT4, ZNF100, ZNF106, ZNF22, ZNF223, ZNF239, ZNF280D, ZNF281, ZNF300, ZNF311, ZNF354C, ZNF367, ZNF404, ZNF431, ZNF501, ZNF583, ZNF655, ZNF662, ZNF678, ZNF711, ZNF714, ZNF717, ZNF883, ZNF90, ZWILCH, ZWINT, ZYG11A
Column: 44321_2024_88_MOESM6_ESM.xlsx-Sheet1-Unnamed_3

Genes (16): AKAP6, APOL6, CDSN, DDX60, ERAP2, FBN2, IFI44, IFI6, IFIT1, IRF9, LDLRAD4, OAS1, OAS2, RIGI, SAMD9, TRANK1
Column: 44321_2024_88_MOESM6_ESM.xlsx-Sheet1-Unnamed_6

Genes (591): A1BG, ABCA3, ABCC6, ABCD1, ABCG1, ABLIM1, ACE, ACOX2, ACTN2, ADAMTS4, ADCY2, ADGRB1, ADGRB2, ADI1, ADM2, AGAP2, AGMAT, AHCY, AKR7A3, AKR7L, ALKBH3, ALOX15, AMBP, AMH, AMIGO2, AMPD2, AMT, ANKRD18A, ANKRD24, ANKRD34A, ANKS1B, ANP32E, ANXA2R, AP3S1, APC2, APH1B, AQP3, ARFGEF3, ARHGEF2, ARID5A, ARMC7, ARMCX2, ARMCX3, ARSG, ASPH, ASS1, ATF7IP2, ATP5PD, ATP6AP1, ATP6V0B, ATP6V1G2, AZGP1, BAHCC1, BBIP1, BCAR3, BGN, BHLHE40, BMP4, BNIP3, BNIPL, BOLA1, BRINP3, BRME1, BRSK1, BST2, BTNL9, C17orf58, C1orf115, CA11, CA8, CAAP1, CACNA1D, CALML5, CAMK2N1, CAMK2N2, CAPG, CASP14, CBLC, CBS, CCDC106, CCDC160, CCDC163, CCDC183, CCDC24, CCDC28B, CCL28, CCNO, CD55, CDIP1, CDK18, CDR2L, CDSN, CES3, CGAS, CHIC1, CHMP4B, CHST1, CHST11, CIART, CIMAP1B, CKB, CKMT1A, CKMT1B, CLCA2, CLGN, CLIC3, CMC4, CMYA5, CNKSR1, CNN2, CNN3, CNOT10, CNTD1, CNTNAP3, COL4A5, COL4A6, COQ10A, CPNE7, CPS1, CRABP2, CSF3R, CTSF, CXCL16, CXCR4, CYBRD1, CYP1B1, CYP27B1, CYP39A1, CYSTM1, DACH1, DAPK2, DBP, DDIT4, DERL3, DGAT2, DGKE, DISP2, DLG4, DMBT1, DNAAF3, DNAJC22, DNASE1L1, DOC2A, DOCK2, DPF3, DQX1, DUSP23, DUSP5, DUSP6, DYNC1LI1, DYNC2H1, DZANK1, ECHDC1, EFCC1, EFHC1, EFS, EGFLAM, EGLN1, EGLN3, EHBP1L1, EHD3, EIF2D, EIF4E3, ELL2, EMD, EML3, EML6, ENHO, ENKD1, ENO2, ENTPD2, EPAS1, EPB41L4A, EPHX2, ERBB4, ERGIC3, ERMP1, ERN2, ESD, F12, FAH, FAM221A, FAM24B, FAM3A, FAM50A, FAM78A, FBXL16, FBXO38, FBXW7, FDXR, FGFR4, FHOD1, FJX1, FKBP10, FKBP5, FOXO4, FOXP3, FUNDC2, FUOM, FUZ, FXYD5, FZD6, G6PD, GALNT14, GALNT6, GATA3, GATM, GDI1, GDPD5, GGA3, GGT6, GJC3, GLS2, GLUL, GM2A, GNAO1, GNB3, GRB2, GRHL3, GRINA, GRM4, GSDMD, GSTO2, GTSE1, GUCY1B1, H1-0, H1-2, HABP2, HAGHL, HFE, HID1, HLA-A, HLA-DMA, HLX, HOXB2, HOXB3, HRAS, HSD17B2, HSPA4L, HYI, ICAM1, IDS, IER3, IFI27L2, IFITM2, IFT52, IKBKE, IKBKG, IL1R1, IL36R, INPP1, INSIG2, INTS6L, IRF7, IRS4, ISYNA1, ITGA6, ITPR1, JAG1, JAKMIP3, JPT1, KASH5, KBTBD8, KCNAB2, KCNC4, KCNK2, KCNMA1, KCNS3, KCTD2, KCTD6, KHDC1, KIF5C, KLF17, KLHL35, KMO, KRT23, KRTCAP3, L3MBTL1, LAGE3, LDOC1, LEO1, LGALS1, LHPP, LHX1, LIPE, LIX1L, LMTK3, LPIN3, LRP1, LRRC31, LRRC56, LTBP4, LYNX1, MAB21L4, MAMDC4, MAP9, MARVELD1, MAST1, MAST3, MCC, MCIDAS, MCM3AP, ME3, MEIS1, MEIS2, METRN, METTL27, MFAP2, MFSD2A, MICA, MICALL1, MIF, MIF4GD, MKRN3, MLKL, MLLT11, MN1, MPHOSPH6, MPV17L, MRPL58, MSRA, MST1, MST1R, MT2A, MTG1, MVB12A, MYT1, MZB1, NANOS1, NDUFB6, NECAB3, NES, NFIX, NHEJ1, NKAIN2, NKD1, NMU, NPNT, NPR2, NR2F1, NR3C1, NREP, NRG3, NT5C, NTN4, NTPCR, NUCB1, NUDT6, NUP85, NUPR2, NUSAP1, OAF, OAT, OAZ3, OBSCN, ODF2L, OPLAH, OSBPL3, OSBPL5, OSBPL6, P2RY6, P3H3, PARP10, PARP3, PAXX, PCDHGA10, PCOLCE, PCP2, PCSK6, PDE4B, PEG10, PELI2, PER3, PGPEP1, PHETA2, PHLDB1, PKNOX2, PLA2G6, PLAAT1, PLAC1, PLEKHG4, PLK2, PLK3, PLPP4, PLXNB3, PLXND1, PNPLA3, PNPLA7, POMGNT2, POU2F3, PPARA, PPFIA3, PPIB, PPIP5K1, PPP1R3D, PRDM5, PRICKLE1, PRRT2, PRSS16, PRX, PSD, PSMC5, PTMS, PTPRU, PXMP4, PYCARD, RAB26, RAB36, RAB4A, RAP2C, RAPGEF3, RASAL1, RASAL2, RBKS, RBL1, RBP5, REEP6, RFX2, RGS16, RND1, RNF128, RNF152, RNLS, ROM1, ROR2, RORA, RPL10, RPL38, RPS27L, RPS28, RTBDN, RTKN, RTL8A, RTN1, RTN2, RTN4RL2, SACK1D, SACK1F, SCAND3, SCUBE3, SDF2L1, SDHAF3, SDR42E1, SEC14L5, SELENOP, SEMA4A, SEMA6C, SERPINB1, SERTAD4, SEZ6L2, SFN, SFXN3, SGCE, SH3BP1, SHB, SIGMAR1, SIPA1, SIPA1L2, SIRPA, SIX2, SLC10A3, SLC16A6, SLC18B1, SLC1A7, SLC22A17, SLC23A3, SLC25A19, SLC25A27, SLC25A43, SLC27A5, SLC39A4, SLC43A3, SLC44A4, SLC45A3, SLC46A3, SLC4A8, SLC6A9, SLC7A11, SLC7A8, SLC9A5, SLC9A6, SLCO2A1, SLFN12, SLFN13, SLITRK4, SMARCD3, SMC1B, SMDT1, SMIM20, SORD, SP6, SPG11, SPHK1, SPRED1, SPRY1, SPRY4, SPTBN5, SQOR, SRGAP2, SSR2, STAT6, STC1, STK32B, STK32C, STOM, STXBP2, SUMO2, SUN2, SUSD2, SUSD4, SYCP2, SYT12, TACR2, TACSTD2, TBX6, TCEA3, TCN2, TDO2, TEX9, TFAP2B, TFEB, TFR2, THBD, TIMP3, TIPE1, TLE4, TLE6, TM4SF1, TMC4, TMCO1, TMEM125, TMEM25, TMEM45B, TMEM80, TMEM9, TMEM92, TMLHE, TMTC1, TNFSF10, TNK2, TNNT1, TOMM40L, TP53I3, TP73, TPM2, TPRG1, TPST2, TRIB2, TRIM4, TRIP10, TRPV6, TTC14, TTC36, TTC6, TTC9, TUBA4A, TUSC1, TUSC3, TYMP, UBALD2, UBE2L6, UBL4A, UNC5B, VBP1, VEGFA, VEGFB, VPS35L, WDR54, XBP1, XDH, YBEY, YBX2, ZFP37, ZFPM2, ZHX3, ZMAT4, ZNF22, ZNF223, ZNF239, ZNF300, ZNF311, ZNF404, ZNF501, ZNF583, ZNF655, ZNF662, ZNF717, ZNF747, ZNF883, ZSCAN5A, ZYG11A
Column: 44321_2024_88_MOESM6_ESM.xlsx-Sheet1-Unnamed_9

Genes (651): ABCA12, ABCA2, ABCA3, ABCC11, ABCC6, ABCD1, ABCG1, ABLIM1, ACADSB, ACCS, ACE, ACTN2, ADAM22, ADAMTS4, ADCY2, ADGRB2, ADM2, AGAP2, AKAP6, AKR7A3, AKR7L, ALKBH3, ALOX15, AMH, AMIGO2, AMPD2, AMT, ANKRD18A, ANKRD24, ANKRD30A, ANKRD34A, ANKS1B, APH1B, APOL6, AQP3, AR, ARC, ARFGEF3, ARHGEF2, ARHGEF38, ARHGEF6, ARID5A, ARMC7, ARMCX2, ARMCX3, ARSG, ASS1, ATF7IP2, ATOSA, ATP6AP1, ATP6V1G2, ATP8A1, AVIL, AXIN2, AZGP1, B3GNT9, BAHCC1, BBIP1, BCAR3, BGN, BHLHE40, BKGD, BLCAP, BMP4, BNIPL, BRD10, BRINP3, BRSK1, BST2, BTNL9, C17orf58, C1orf115, CA11, CAAP1, CAB39L, CACNA1D, CALML5, CAMK2N1, CAMK2N2, CAPG, CAPN13, CBLC, CBS, CCDC106, CCDC146, CCDC160, CCDC183, CCDC28B, CCL28, CCNO, CDC73, CDIP1, CDK18, CDR2L, CDSN, CELF6, CES4A, CHAC1, CHIC1, CHST1, CHST11, CHST15, CIART, CIMAP1B, CKB, CKMT1A, CKMT1B, CLCA2, CLGN, CLIC3, CMC4, CMYA5, CNKSR1, CNN2, CNN3, CNTD1, CNTN4, COL11A2, COL4A5, COL4A6, COQ10A, CPNE7, CPS1, CRABP2, CRACR2B, CRELD1, CTSF, CXCL16, CYBRD1, CYP27B1, CYP39A1, DACH1, DBP, DCAF10, DDIT4, DGKE, DGKH, DHRS3, DISP1, DLG4, DMBT1, DNAI4, DNAJC22, DNASE1L1, DOC2A, DPF3, DQX1, DUSP23, DUSP5, DYNC1LI1, DYNC2H1, DZANK1, ECHDC1, EFCC1, EFHC1, EFS, EGFLAM, EGLN1, EHBP1L1, EHD3, EIF2D, EIF4E3, ELK4, ELL2, EML6, ENKD1, ENO2, EPAS1, EPB41L4A, EPHX2, EPS8L2, ERAP2, ERBB4, ERGIC3, ERMP1, ERN2, ESD, F12, F8, FAH, FAM167A, FAM221A, FAM3A, FAM78A, FAXDC2, FBN2, FBXL16, FBXO38, FBXW7, FDXR, FGFR4, FHOD1, FJX1, FKBP10, FKBP5, FOXO1, FOXO4, FOXP3, FUNDC2, FUZ, FXYD5, FZD6, GALNT14, GALNT6, GATA3, GATM, GDF15, GDI1, GDPD5, GGA3, GGT6, GJC3, GLB1, GLI3, GLUL, GNAO1, GNB3, GOLPH3L, GPR176, GRAMD4, GRB2, GRM4, GSDMD, GSTO2, GUCY1A2, GUCY1B1, H1-0, H1-2, H2AC13, H2AC25, H2AC6, H2AC8, H2BC21, H2BC5, H2BC9, H3C10, H4C5, H4C8, HABP2, HAGHL, HFE, HID1, HLA-A, HLA-DMA, HOXB2, HOXB3, HYI, ICAM1, IDS, IFI27, IFI27L2, IFI44, IFI6, IFIT1, IFIT2, IFIT5, IFITM2, IFT52, IKBKE, IL17RC, IL1R1, IL36R, INPP1, INPP5B, INPP5J, INSIG2, INTS6L, IQGAP2, IRF7, IRF9, IRS4, ISG15, ISYNA1, ITGA2, ITGA6, ITPR1, JAG1, JAKMIP3, KAT2B, KAT6B, KCNAB2, KCNC4, KCND1, KCNK2, KCNMA1, KCTD2, KCTD6, KHDC1, KIAA0825, KIF5C, KLF17, KLHL35, KMO, KRT23, KRTCAP3, L3MBTL1, LAGE3, LAMB2, LDLRAD4, LDOC1, LEO1, LGALS1, LHPP, LHX1, LIMK2, LIX1L, LMNTD2, LMTK3, LNPEP, LPIN3, LRCH1, LRP1, LRP1B, LRRC31, LRRC37A3, LRRC56, LTBP4, LYNX1, LYST, MAB21L4, MACROD2, MAMDC4, MAMLD1, MAN1C1, MANSC1, MAP3K12, MAP9, MAPK8IP3, MARVELD1, MAST1, MAST3, MCC, MCIDAS, MCM3AP, MDM4, ME3, MEF2C, MEGF8, MEIS1, MEIS2, METTL27, MFAP2, MFSD2A, MIA3, MICALL1, MIF4GD, MINDY1, MINDY2, MKRN3, MLKL, MLLT11, MN1, MPV17L, MR1, MSRA, MST1, MST1R, MT2A, MTG1, MTM1, MTUS2, MYD88, MYT1, MZB1, NANOS1, NCDN, NECAB3, NEIL1, NES, NFIX, NHEJ1, NHLRC3, NICN1, NIPAL3, NKAIN2, NKD1, NLGN3, NPNT, NPR2, NR2F1, NR3C1, NREP, NRG3, NTN4, NTPCR, NUCB1, NUPR2, NXPE3, OAF, OAS1, OAS2, OAS3, OASL, OAT, OAZ3, OBSCN, ODF2L, OPLAH, ORAI3, OSBPL3, OSBPL5, OSBPL6, P2RY6, P3H3, PABPC1L, PAQR5, PARP10, PARP3, PCDH20, PCDHA10, PCDHA12, PCDHA4, PCDHGA10, PCDHGB5, PCOLCE, PCP2, PDE4B, PEG10, PER3, PGPEP1, PHETA2, PHLDB1, PIP, PLA2G4C, PLA2G6, PLAC1, PLCD4, PLEKHA6, PLEKHF1, PLEKHG4, PLPP2, PLPP4, PLXNA3, PLXNB3, PNPLA3, PNPLA7, POU2F3, PPARA, PPARD, PPIP5K1, PPM1M, PPP1R12B, PPP1R3D, PRDM5, PRICKLE1, PRODH, PRRT1, PRRT2, PRSS16, PRX, PSD, PTMS, PTPRU, PXMP4, PYCARD, RAB17, RAB26, RAB4A, RANBP3L, RAP2C, RAPGEF3, RASAL1, RASAL2, RBKS, REEP6, RFX2, RFX7, RGS3, RIGI, RND1, RNF128, RNF152, RNLS, ROR2, RORA, RPL10, RPS28, RSPH3, RTBDN, RTKN, RTL8A, RTN1, RTN2, RTN4RL2, SACK1F, SAMD11, SAMD8, SASH1, SCAND3, SDHAF3, SDR42E1, SEC14L5, SELENOP, SEMA4A, SEMA6C, SERPINB1, SERTAD4, SETBP1, SEZ6L2, SFMBT2, SFXN3, SGCE, SHB, SIGMAR1, SIPA1, SIPA1L2, SIRPA, SIX2, SLC16A6, SLC18B1, SLC22A17, SLC23A3, SLC25A27, SLC25A43, SLC30A4, SLC39A4, SLC40A1, SLC43A3, SLC44A4, SLC45A3, SLC46A3, SLC4A8, SLC6A9, SLC7A11, SLC7A8, SLC9A5, SLCO2A1, SLFN12, SLFN13, SLITRK4, SMAD3, SMARCD3, SMC1B, SMDT1, SMIM20, SNED1, SOCS2, SORD, SP6, SPATA6L, SPG11, SPHK1, SPRED1, SPRED2, SPRY1, SPRY3, SPRY4, SPTBN5, SRGAP2, STAT6, STC1, STOM, STS, STXBP2, SUMO2, SUN2, SUSD2, SUSD4, SYCP2, SYNGAP1, TACR2, TACSTD2, TARBP1, TBX6, TCEA3, TCN2, TDRD6, TEF, TENM1, TEX9, TFAP2B, TFAP2E, TFEB, TFR2, TG, THBD, TLE4, TM4SF1, TMC4, TMCO1, TMEM106A, TMEM125, TMEM25, TMEM45B, TMEM80, TMEM9, TMEM92, TMLHE, TMTC1, TMX4, TNFSF10, TNK2, TNNT1, TNS2, TNXB, TOGARAM1, TOMM40L, TOPORS, TP53I3, TP53INP1, TP63, TP73, TPRG1, TPST2, TRANK1, TRIB2, TRIM4, TRIP10, TRPS1, TRPV6, TSC22D3, TTC14, TTC38, TTC39B, TTC6, TTC9, TUBA4A, TUSC1, TUSC3, TYMP, UBE2L6, UBL4A, UNC5B, VEGFA, VEGFB, VILL, VPS35L, WDR11, XDH, YBEY, YBX2, ZFP37, ZHX3, ZMAT4, ZNF22, ZNF223, ZNF239, ZNF280D, ZNF300, ZNF311, ZNF404, ZNF501, ZNF540, ZNF582, ZNF583, ZNF655, ZNF662, ZNF717, ZNF747, ZNF883, ZYG11A
Column: 44321_2024_88_MOESM6_ESM.xlsx-Sheet1-Unnamed_12

Genes (1233): ABCA12, ABCA2, ABCA3, ABCB10, ABCC11, ABCC6, ABCD1, ABCG1, ABHD18, ABLIM1, ACADSB, ACAP2, ACBD3, ACBD7, ACE, ACTN2, ACVR1C, ADAM10, ADAM22, ADAMTS4, ADAMTSL3, ADCY2, ADGRB2, ADGRG6, ADM2, AFF1, AFF4, AGAP2, AGL, AGO2, AHI1, AKAP11, AKAP5, AKAP6, AKR7A3, AKR7L, ALDH4A1, ALDH6A1, ALG11, ALKBH3, ALOX15, AMH, AMMECR1, AMPD2, ANKRD18A, ANKRD30A, ANKRD34A, ANKRD36, ANKRD36B, ANKRD36C, ANKRD44, ANKRD50, ANKS1B, ANLN, ANP32E, APC, APOBEC3B, AQP3, AR, ARAP2, ARFGAP3, ARFGEF3, ARHGAP11A, ARHGAP11B, ARHGAP26, ARHGAP5, ARHGEF19, ARHGEF2, ARHGEF38, ARHGEF39, ARHGEF6, ARID3A, ARID4B, ARL5B, ARMC7, ARMCX2, ARMCX3, ARSG, ASH1L, ASPH, ASPM, ASRGL1, ASS1, ATAD2, ATAD2B, ATAD5, ATE1, ATF7IP2, ATM, ATOSA, ATP11C, ATP2B4, ATP6AP1, ATRX, ATXN7, AXIN2, AZGP1, B2M, B4GALNT2, BARD1, BBIP1, BDP1, BGN, BHLHE40, BIRC5, BIRC6, BLTP1, BLTP3A, BLTP3B, BMP2K, BMPR2, BPTF, BRCA2, BRCC3, BRD10, BRI3BP, BRINP3, BRIP1, BRME1, BROX, BRSK1, BRWD1, BRWD3, BST2, BTNL9, BUB1, BUB1B, BUB3, C17orf58, C17orf67, C18orf54, C1orf115, C21orf91, CA11, CA8, CAAP1, CACNA1D, CACUL1, CALML5, CAMK2D, CAMK2N2, CAMSAP2, CAPG, CAPN13, CASD1, CBLC, CBS, CBX5, CCDC106, CCDC134, CCDC160, CCDC18, CCDC183, CCDC186, CCDC28B, CCDC47, CCL28, CCNA2, CCNB1, CCNB2, CCNE2, CCNF, CCNG1, CCNO, CCP110, CCSAP, CD2AP, CD46, CDC20, CDC25A, CDC25C, CDC42BPA, CDC42SE1, CDC45, CDC50B, CDC7, CDC73, CDCA2, CDCA8, CDIP1, CDK1, CDK17, CDK18, CDKN2C, CDKN3, CDR2L, CDSN, CDT1, CDYL2, CENPE, CENPF, CENPI, CENPK, CENPM, CEP120, CEP152, CEP290, CEP295, CEP350, CEP55, CEP57, CEP97, CERS6, CERT1, CFAP92, CHD6, CHD9, CHEK1, CHIC1, CHML, CHST1, CHST11, CHST15, CIART, CIMAP1B, CIP2A, CIT, CKAP2, CKAP2L, CKB, CKMT1A, CKMT1B, CLCA2, CLGN, CLIC3, CLOCK, CLSTN2, CMTM6, CMYA5, CNKSR1, CNN2, CNN3, CNOT10, CNTD1, COBLL1, COG6, COL4A5, COL4A6, CORO2A, CPD, CPEB2, CPEB3, CPEB4, CPNE7, CPS1, CRABP2, CRACR2B, CSNK1G1, CSNK1G3, CXADR, CYBRD1, CYP1B1, CYP27B1, CYP39A1, CYP4V2, DACH1, DCAF10, DCP2, DDAH1, DDI2, DENND11, DENND1B, DENND4A, DENND4C, DENND5B, DENND6A, DEPDC1, DEPDC1B, DGKE, DGKH, DHTKD1, DIAPH3, DICER1, DIP2A, DISP1, DISP2, DIXDC1, DLG4, DLGAP5, DMBT1, DMXL1, DMXL2, DNAH5, DNAJC10, DNAJC22, DNASE1L1, DOC2A, DOCK4, DPF3, DPP8, DTL, DUSP23, DUSP4, DUSP5, DUSP6, DUT, DYNC1LI1, DYNC2H1, DZANK1, E2F1, E2F2, E2F7, E2F8, ECHDC1, ECT2, EDEM3, EEA1, EFCC1, EFHC1, EFS, EGFLAM, EGLN1, EGLN3, EGR1, EHBP1L1, EHD3, EHF, EIF2AK2, EIF2D, EIF3A, EIF4E3, ELK4, ELL2, ELOVL6, EMB, EML6, ENO2, ENPP3, ENTPD2, ENTPD7, EOGT, EP300, EPB41L4A, EPHX2, EPS8, ERAP1, ERAP2, ERBB4, ERBIN, ERCC6L, ERMP1, ERN1, ERN2, ERVMER34-1, ESCO2, ESD, ESPL1, ETAA1, ETV3, EXO1, EXOC8, F12, FAH, FAM111B, FAM167A, FAM221A, FAM222A, FAM241A, FAM76B, FANCI, FANCM, FAR2, FAXDC2, FBLN1, FBN2, FBXL16, FBXL17, FBXO28, FBXO30, FBXO38, FBXO5, FBXW7, FCHO2, FEM1C, FGD6, FGF13, FGFR4, FHIP1A, FHIP2A, FHOD1, FJX1, FKBP10, FKBP5, FMO5, FMOD, FMR1, FNDC3A, FNIP1, FNIP2, FOXM1, FOXN2, FOXRED2, FRMD6, FRRS1, FRYL, FUT9, FXYD5, FZD4, FZD6, GAB1, GABPB2, GALNT14, GALNT6, GALNT7, GANC, GAS2L3, GATM, GCHFR, GCNT2, GDF11, GDF15, GFPT1, GGT6, GHR, GIPR, GJC3, GLB1, GLI3, GMCL1, GNAO1, GNB3, GNE, GNG12, GNPNAT1, GOLGA4, GOLM2, GPATCH2L, GPR137C, GPR160, GPR176, GPR180, GPRASP3, GPSM2, GRAMD4, GRB2, GSDMD, GSTCD, GSTO2, GTSE1, GUCY1A1, GUCY1A2, GUCY1B1, H1-2, H2AC13, H2BC21, H2BC9, H3C10, H4C5, H4C8, HABP2, HACD2, HAGHL, HCAR1, HCFC2, HELLS, HELZ, HERC1, HERC3, HFE, HID1, HIPK1, HIPK3, HIVEP1, HIVEP2, HK2, HLA-A, HLA-DMA, HLTF, HMBOX1, HMGXB4, HMMR, HOMER1, HOOK1, HOOK3, HOXB2, HOXB3, HS6ST3, HSD17B12, HSPA13, HSPA4L, HYCC2, HYI, ICAM1, IDS, IFI27, IFI27L2, IFI44, IFI6, IFIT1, IFIT5, IFITM2, IKBKE, IKZF5, IL1R1, IL36R, INKA2, INPP1, INPP5B, INSIG2, INTS2, INTS6, INTS6L, INTS7, IPMK, IPO11, IPO9, IQGAP2, IQGAP3, IRF7, IRS4, ISG15, ISYNA1, ITGA2, ITGA6, ITGAV, ITPR1, ITPR2, JADE1, JAK2, JAKMIP3, KANK1, KANTR, KAT2B, KAT6A, KAT6B, KAZALD1, KBTBD7, KCNAB2, KCNC4, KCNK2, KCNMA1, KCNS3, KCTD2, KCTD6, KHDC1, KIAA0586, KIAA0825, KIF11, KIF14, KIF15, KIF18A, KIF18B, KIF20A, KIF20B, KIF23, KIF2A, KIF2C, KIF4A, KIF5C, KIFC1, KLF17, KLHL28, KMO, KMT2A, KNL1, KPNA5, KRT23, L3MBTL1, LACC1, LAGE3, LATS1, LBR, LCOR, LCORL, LDLRAD4, LEO1, LGALS1, LHX1, LIN54, LIN9, LIX1L, LMBRD2, LMNB1, LMTK3, LNPEP, LNX1, LNX2, LONP2, LRATD2, LRBA, LRCH1, LRIF1, LRP1, LRP11, LRP1B, LRP6, LRRC31, LRRC56, LRRCC1, LTBP4, LTN1, LYNX1, LYSMD3, LYST, MAB21L4, MACC1, MACROD2, MAD2L1, MAGI1, MAMDC4, MAMLD1, MAN1A2, MAN1C1, MAN2A1, MANSC1, MAP3K1, MAP3K20, MAP9, MARVELD1, MAST1, MAST3, MAST4, MBNL3, MBOAT2, MCC, MCIDAS, MCM10, MCM8, ME3, MECP2, MED13, MEF2C, MEIS1, MEIS2, MELK, MFAP2, MFSD2A, MIA3, MICA, MICAL3, MIER1, MIER3, MIGA1, MINDY1, MINDY2, MKI67, MKRN3, MLKL, MLLT11, MME, MN1, MND1, MON2, MPHOSPH9, MPV17L, MR1, MRE11, MSRA, MST1R, MT2A, MTCL2, MTFR1, MTG1, MTM1, MTUS2, MTX3, MYBL2, MYEF2, MYSM1, MYT1, MZB1, N4BP2, NAGA, NALF2, NANOS1, NAV1, NBEAL1, NCAPG, NCAPH, NCKAP5, NCOA2, NCOA7, NCR3LG1, NDC80, NDUFS1, NEDD4, NEIL3, NEK1, NEK2, NEK4, NES, NETO2, NEURL1B, NEXMIF, NF1, NFAT5, NFIA, NFIB, NFIX, NHLRC2, NHLRC3, NHS, NIN, NIPAL2, NIPAL3, NKAIN2, NKD1, NPNT, NPR2, NR2F1, NR3C1, NREP, NRG3, NRIP1, NRK, NSD3, NTN4, NUCB1, NUCB2, NUCKS1, NUDT12, NUF2, NUP58, NUPR2, NUSAP1, NXPE3, OAF, OAS1, OAS2, OAS3, OASL, OAT, OAZ3, OBSCN, ODF2L, OIP5, OPLAH, ORC1, OSBPL3, OSBPL5, OSBPL6, OSBPL8, OSGIN2, OXR1, P2RY6, P3H3, P4HA1, PABIR2, PABPC1L, PACSIN2, PAG1, PALMD, PANK3, PAQR5, PARM1, PARP10, PARP3, PARP9, PBK, PBRM1, PCDH20, PCDHA10, PCDHA12, PCDHA4, PCDHGA10, PCDHGB5, PCLAF, PCLO, PCNX2, PCNX4, PCP2, PCYT1A, PDE11A, PDE4B, PDE4DIP, PDIK1L, PDZD8, PEG10, PER3, PFKFB1, PGM1, PGPEP1, PHC3, PHETA2, PHF6, PHIP, PHLDB1, PHLDB2, PIAS1, PIF1, PIK3CA, PIK3R2, PIKFYVE, PIP, PJA2, PKMYT1, PKN2, PLAC1, PLCB4, PLCD4, PLCG1, PLCH1, PLEKHA1, PLEKHF2, PLEKHG4, PLK1, PLK2, PLK4, PLPP4, PLS1, PLSCR1, PLXNA3, PLXNB3, PNPLA3, PNPLA7, POFUT4, POLK, POLQ, POMK, POU2F3, PPARA, PPARD, PPFIA3, PPIP5K1, PPIP5K2, PPM1L, PPP1R12B, PPP1R3B, PPP1R3D, PPP2R5A, PPP4R2, PRC1, PRDM5, PRICKLE1, PRIM1, PRIMA1, PRKAA2, PRKAR1A, PRKAR2A, PRODH, PRR14L, PRR36, PRRG4, PRRT2, PRSS16, PSD, PTPN4, PTTG1, PUS7L, PXMP4, QSER1, RAB11FIP2, RAB23, RAB26, RAB27A, RAB27B, RAB36, RAB3GAP2, RAB4A, RAB9B, RACGAP1, RAD51, RAD51AP1, RAD54L, RAD54L2, RALGAPB, RALGPS2, RANBP3L, RAP1GAP, RAP2C, RAPGEF3, RAPGEF5, RAPGEF6, RAPH1, RASA1, RASAL1, RASAL2, RB1, RBBP5, RBL1, RBM12B, RC3H2, RDX, REEP6, RET, RFFL, RFX2, RFX7, RGP1, RGS3, RIBC2, RIC1, RIGI, RIPOR3, RLF, RND1, RNF111, RNF128, RNF152, RNF168, RNF6, RNLS, RO60, ROBO1, ROBO2, ROR2, RORA, RP2, RPS28, RRM2, RSF1, RSPH3, RTBDN, RTKN, RTN1, RTN2, RTN4RL2, RUFY3, RYBP, SACK1D, SACK1F, SACK1G, SAMD8, SAMHD1, SAPCD2, SASH1, SCAND3, SCD, SCLT1, SCUBE3, SDHAF3, SDR42E1, SEC14L5, SEC23IP, SEC24A, SEC24D, SECISBP2L, SEMA4A, SERTAD4, SETBP1, SETD7, SEZ6L2, SFMBT1, SFMBT2, SFN, SGCE, SGO1, SGO2, SH3BP1, SHCBP1, SHPRH, SHROOM1, SIGMAR1, SIPA1, SIPA1L2, SIPA1L3, SIRPA, SIX2, SKA1, SKA3, SKIC3, SLAIN2, SLC10A3, SLC10A7, SLC12A2, SLC16A6, SLC18B1, SLC1A5, SLC22A17, SLC25A43, SLC2A13, SLC30A1, SLC30A4, SLC30A7, SLC35D1, SLC38A2, SLC39A8, SLC40A1, SLC43A3, SLC44A4, SLC45A3, SLC46A3, SLC4A8, SLC5A3, SLC7A11, SLC7A8, SLC9A5, SLCO2A1, SLF1, SLFN12, SLFN13, SLIT3, SLITRK4, SLX4IP, SMARCA2, SMARCD2, SMARCD3, SMC1B, SMC4, SMG1, SMIM14, SMIM20, SMPD3, SNX16, SOCS4, SOCS5, SORD, SORL1, SP4, SP6, SPAG5, SPATA13, SPATA6L, SPC25, SPG11, SPHK1, SPIN4, SPOCD1, SPOPL, SPPL2A, SPRED1, SPRED2, SPRY1, SPRY3, SPRY4, SPTBN5, SPTLC2, SPTY2D1, SREBF1, SREK1, SRGAP2, SRMS, ST6GALNAC2, STAT1, STAT6, STC1, STIL, STK26, STS, STXBP2, STXBP5, SUGP2, SUMO2, SUSD2, SUSD4, SYCP2, SYNE2, SYNE3, SYNJ1, SYT12, TACC3, TACR2, TAF1A, TANC1, TBX6, TC2N, TCEA3, TCF12, TCF19, TCN2, TENM1, TET2, TEX9, TFAP2B, TFAP2E, TGFB3, THBD, THOC2, THRB, TIAM1, TICRR, TK1, TLCD4, TLE6, TLK1, TLN2, TM4SF1, TMC4, TMCO1, TMED5, TMED7, TMED8, TMEM106A, TMEM125, TMEM135, TMEM154, TMEM170B, TMEM268, TMEM63A, TMEM63C, TMEM65, TMEM8B, TMEM9, TMEM92, TMF1, TMLHE, TMOD3, TMTC1, TMTC2, TMTC3, TMX4, TNFRSF10A, TNK2, TNNT1, TNRC6B, TNRC6C, TOGARAM1, TOMM40L, TOP1, TOP2A, TOPORS, TP53BP1, TP63, TP73, TPRG1, TPST2, TPX2, TRIB2, TRIL, TRIM23, TRIM4, TRIP11, TRMT1L, TROAP, TRPM7, TRPS1, TRPV6, TRUB1, TTBK2, TTC14, TTC28, TTC39B, TTC6, TTC9, TTK, TTLL7, TUBGCP4, TULP4, TUSC1, TUSC3, TXNDC16, TYMP, UBA6, UBE2C, UBE2L6, UBL4A, UBR1, UBR3, UBXN7, UEVLD, UHMK1, UHRF1, UNC5A, UNC5B, USF3, USP18, USP37, USP53, UTRN, VAMP7, VASH2, VBP1, VCPIP1, VEGFA, VILL, VLDLR, VPS13B, VPS13C, VPS13D, VPS35L, VTI1A, VWA8, WDFY3, WDR11, WDR41, WDR44, WDR62, WDR76, XDH, XYLB, YBX2, YOD1, YTHDC2, ZBED3, ZBED4, ZBED6, ZBTB37, ZBTB41, ZBTB44, ZC3HAV1L, ZDHHC20, ZDHHC21, ZFP37, ZFPM2, ZFYVE16, ZGRF1, ZHX1, ZHX3, ZMAT4, ZNF100, ZNF106, ZNF121, ZNF141, ZNF22, ZNF223, ZNF239, ZNF253, ZNF280D, ZNF281, ZNF300, ZNF311, ZNF354C, ZNF367, ZNF404, ZNF423, ZNF429, ZNF431, ZNF493, ZNF501, ZNF540, ZNF573, ZNF582, ZNF583, ZNF609, ZNF655, ZNF662, ZNF678, ZNF708, ZNF711, ZNF714, ZNF717, ZNF737, ZNF75D, ZNF804A, ZNF808, ZNF81, ZNF852, ZNF860, ZNF883, ZNF90, ZSCAN20, ZSWIM5, ZYG11A
Column: 44321_2024_88_MOESM6_ESM.xlsx-Sheet1-Unnamed_15

Paper: PMC11251193 (part 1 of 5)
